Paper: PMC9508072
Source: Rummagene, which extracts columns of genes from supplementary tables. Genes are given as human symbols even where the study used another organism, and not in the table's order.

Column: 41398_2022_Article_2186.nxml--Gene_symbol
Caption: with CUD, and 99 for schizophrenia meta-analysed with ND. The top hit for schizophrenia, HIST**1**  The top ten significantly associated genes observed in the schizophrenia and substance dependence (AD, CUD, ND, and OD) MAGMA meta-analyses that were nominally significant (P < 0.05) in the individual GWAS but did not pass multiple-testing correctionsMED27BDNFCUD, 1.39 × 10−4IZUMO1CUD, 1.13 × 10−4HYAL3HMGN4EP300SPECC1PPP2R2AMED19CUD, 3.53 × 10−4OD, 3.25 × 10−2FUT2CUD, 4.18 × 10−3
Genes (10): HYAL3 PPP2R2A EP300 MED27 HMGN4 BDNF IZUMO1 MED19 FUT2 SPECC1

Column: 41398_2022_2186_MOESM1_ESM.xlsx-supplementary_table_2-Supplementary_table_2_0_Gene_based_multivariate_association_individual_schizophrenia_GWAS
Caption: several of the SUD phenotypes after correcting for the number of tests performed (Fig. **1**)  Related Manuscript File
Genes (526): SLC8A1 ZNF408 IFRD2 HCN1 CXXC5 HSPA9 TFAP2B ALPK3 FLRT1 SMG6 PLEKHO1 RFTN2 DNPH1 H3C3 ZNF407 TRIM38 PTN LCMT2 PRR12 PCDHA7 AP5B1 EGR1 SUGP1 CALN1 OR2B2 SERPINC1 PCDHAC1 CATSPER2 ALG12 PSD3 GLT8D1 CPNE7 GIGYF2 TMCO6 SLC9B2 GMIP PITPNM2 BAG4 SPHKAP MARK2 ZKSCAN4 ZBTB37 TYW5 NDUFA6 FXR1 H3C12 CPEB1 HS6ST3 COQ10B RAD9B MAN2A1 NEGR1 ZSCAN26 BTN3A2 C12orf76 SRPK2 ANKRD44 TSNARE1 CRHR1 CACNB2 PTBP2 KMT5A KLHL21 ZSCAN23 HVCN1 SIPA1 ELL3 FAM120A FOXP1 TSSK6 VRK2 TGM7 CHRM4 KCNG2 ATP6V0B ZMAT4 CLIP1 NAB2 FOXO3 MSANTD2 MAP9 KDM4A ESAM PDE4D CREB3L4 RNF38 IFT57 HARBI1 YPEL3 LRRC37A CILP2 RBMS3 DNAJC11 POM121L2 H2BC17 IFT81 ASPDH ZSCAN16 BAG5 UBE2D3 GTF2A1 CRTC2 HSPD1 PCDHA8 PRKG1 SLCO6A1 PRSS16 CDC20 THAP3 H2AC16 MSL2 WDR82 PCDHA2 MRM2 HAPLN4 BTN2A1 MAD1L1 NRGN CSTPP1 PCGF3 MAPK3 PTPRT AP3B2 AGO4 F2 ORC5 MAGI2 CACNA1I TCF20 CUL9 PPP2R2B CKMT1A ZSCAN31 NT5C2 MFAP1 CLU AGO1 TTC12 IREB2 PCDHA3 BBX AKT3 UQCC5 CCDC62 ASPHD1 ABCB9 SERINC4 TBX6 PLCL1 PDIA3 H1-5 BCL2L12 PPP2R3A PPP1CC ZSCAN2 PTGIS KANSL1 ALMS1 NRXN1 GSX2 ENOX1 GPM6A ZDHHC5 RCOR2 MRPL33 CYP17A1 ARL6IP4 TMX2 PPP2R5B PPP1R13B ACTR5 SFMBT1 CYP7B1 BOLL CNOT1 FANCL DOC2A KCTD13 DDHD2 SFXN2 HYI NEK4 LIPC AMBRA1 IGSF9B RBKS EYS PRR13 ITIH4 PCDH7 MFAP3 NRBP2 DCC LSM1 ERBB4 NT5DC2 RNF111 CHRNB4 SOX5 PCCB SF3B1 PCDH9 GNL3 SLC39A1 DLGAP2 CRELD2 SREBF2 SCAF1 CHRNA5 NSF GATAD2A ZSWIM6 H2BC15 SLC17A3 SERPING1 TRMT61A STH B3GAT1 LRRC4 GATAD2B ADGRV1 ZNF804A TTBK1 WDHD1 CNNM2 RERE PBRM1 PPP4C TRPC4 PTPRF FANCI SLC17A2 RC3H1 MACROD1 YJEFN3 ABCB1 WNT3 FAM120AOS SATB2 ZMAT2 ARL3 SLC9B1 KLHL20 RORA SAMD3 HARS1 ANKRD45 ZNF322 SPCS1 OGFOD2 NAGA ARPC3 HFE TLR9 BNIP3L GLYCTK CLCN3 PCDHA9 FURIN MAP3K12 CDIP1 PCDHA12 ZNF165 DPEP1 PCDHA10 HEATR5B SLC45A1 POLG ZSCAN9 FANCA STRC TUBGCP4 YOD1 PRKD3 FES ABT1 ATG13 VSIG2 KIAA1549 TBC1D5 HSPE1 MOB4 SLC17A4 CARMIL1 ITIH3 HYKK HARS2 BAK1 TLCD3B ATG2A INA ZNF365 RIMS1 SLC7A6OS LGSN PPIP5K1 ZKSCAN3 PHETA2 AGO3 MTRFR PHF7 GRM3 ZNF385D SETD6 DENND4B BORCS7 CENPM H1-1 CKAP5 DOT1L RBM6 H2BC13 H3C11 CNTN4 NUP210L SEC11A SNAP91 STAB1 MAP1A BCL11B GPN3 ZNF184 FAM114A2 PLCB2 ZDHHC8 XRCC3 RTN1 FAM216A FGFR1 SPPL2C SPOCK3 ADGRB3 NDUFA13 C1orf216 CGREF1 H4C1 ZNF276 ZNF536 OPCML ZFYVE21 TM6SF2 TMEM219 PCDHA11 BTN3A1 GIGYF1 MAU2 DARS2 YWHAB TCF4 H2AC6 SLC17A1 SELENOH SUFU ANKS1B ETF1 NPAS3 NGEF NAT8 DNAJA3 MAPDA NKAPL CACNA1C SDCCAG8 CEBPZ ZNF391 TBC1D15 LIN28B ST3GAL3 JTB NDFIP2 STIMATE DND1 IMMP2L IRF3 RNASEH2C SERF2 BTN2A2 PFKFB2 SBNO1 PPTC7 ARHGAP1 THRB MDK NRBF2 TP53BP1 GRIN2A HSBP1L1 ALAS1 ANAPC7 LY6H ZNF664 CISD2 SNX8 ALDOA LRRC4B VPS29 RBFOX1 BTN1A1 PLPP5 ANK3 RANGAP1 GALNT17 PPP1R16B CREB3L1 LETM2 ZNF592 PGBD1 SRR ZSCAN29 REEP2 CCDC92 PCNX3 HYAL2 AS3MT PCDHA4 DPYD MSRA NSD3 MAPT ZEB2 H2BC5 MMP16 RBM26 KLF6 SRF HNF1A ELOVL7 PCDHA5 STIMATE-MUSTN1 PCDHA1 INO80E ITIH1 TCTN1 SIPA1L3 ITPR3 STAG1 HSPE1-MOB4 MAP7D1 PRDX6 PITPNC1 WDR55 C2orf69 ZNF852 ZDHHC2 ZNF318 LEMD2 TRIM8 KCNJ13 CLSPN PRRG2 ZSCAN12 CYRIB PCDHA6 TAOK2 ELAVL4 ACE SDK1 NKAIN2 CDK2AP1 IK BCL7A SP4 DNAJC19 BTN3A3 ARL17B NUDT1 SLC66A2 PRICKLE2 RASIP1 H4C13 MUSTN1 EFNA5 KDM3B YWHAE NMB COA8 TRIM9 GALNT10 SORCS3 MPHOSPH9 LRP4 MRPS30 WDR73 MST1R PCDHA13 WBP1L UGGT2 H4C8 PRMT1 PCNX1 FHIT CENPL ARFGAP2 HIP1R VPS45 SPPL3 MAPK7 PBX4 DRD2 GSDME ZBED4 FRMD5 C12orf43 WBP2NL MARK3 RILPL2 TEK CHRNA3 GDPD3 DGKI GRAMD1B RGS6 DCP1A ZKSCAN8 CSMD1 ATXN7 DGKZ EMB CYP2D6 THOC7 SMDT1 ATP2A2 KLC1 SPATS2L SGCD CTNND1

Column: 41398_2022_2186_MOESM1_ESM.xlsx-supplementary_table_5-Supplementary_table_5_0_Gene_based_multivariate_association_individual_life_time_cannabis_use_GWAS
Caption: several of the SUD phenotypes after correcting for the number of tests performed (Fig. **1**)  Related Manuscript File
Genes (10): RABEP2 TUFM CADM2 ATP2A1 SRR AS3MT LRRTM4 NCAM1 ATXN2L SH2B1
